Paper: PMC10060041
Source: Rummagene, which extracts columns of genes from supplementary tables. Genes are given as human symbols even where the study used another organism, and not in the table's order.

Column: cornea-42-529-s011.docx-0-Gene
Genes (7): GPR3, CRYBG2, NHSL3, DNAI3, MAN1A2, PDE4DIP, SYTL1
